Paper: PMC6145925 (part 2 of 2)
Gene lists read by software from the paper's tables and supplementary files (Rummagene). Names were converted to human gene symbols, whatever the organism studied; row order is not kept.

Column: 41525_2018_66_MOESM1_ESM.xlsx-Gene_on_Lab_Panels-Unnamed_19
Caption: aSee Supplementary Table **S1**  Supplementary Table S1
Genes (1910): A2M A2ML1 AAAS AARS1 AARS2 AASS ABAT ABCA1 ABCA12 ABCA2 ABCA7 ABCB6 ABCB7 ABCC8 ABCC9 ABCD1 ABCD3 ABCD4 ABHD12 ABHD5 ABI2 ACADM ACADS ACADSB ACAT1 ACBD6 ACD ACO2 ACOX1 ACP5 ACSF3 ACSL4 ACTA1 ACTB ACTG1 ACTL6A ACTL6B ACTN1 ACVR1 ACY1 ADA2 ADAM17 ADAM22 ADAMTS10 ADAMTS17 ADAMTS2 ADAR ADAT3 ADCY1 ADCY3 ADCY5 ADD3 ADGRG1 ADGRV1 ADK ADNP ADRA2B ADSL AFF2 AFF3 AFF4 AFG2A AFG3L2 AGA AGAP2 AGK AGMO AGO1 AGPAT2 AGRN AHCY AHDC1 AHI1 AIFM1 AIMP1 AKAP9 AKT1 AKT3 ALAD ALDH18A1 ALDH1A3 ALDH3A2 ALDH4A1 ALDH5A1 ALDH6A1 ALDH7A1 ALDOA ALDOB ALG1 ALG11 ALG13 ALG2 ALG3 ALG6 ALMS1 ALOX12B ALOXE3 ALS2 ALX1 ALX3 ALX4 AMER1 AMPD1 AMPD2 AMT ANG ANK1 ANK2 ANK3 ANKH ANKLE2 ANKRD11 ANO10 ANO3 ANOS1 ANTXR1 AP1S1 AP1S2 AP3B1 AP3B2 AP3D1 AP4B1 AP4E1 AP4M1 AP4S1 APC2 APOC3 APP APTX AQP2 AR ARFGEF2 ARG1 ARHGAP24 ARHGAP31 ARHGEF6 ARHGEF9 ARID1A ARID1B ARID2 ARL13B ARL6 ARMC5 ARNT2 ARSA ARSL ARX ASAH1 ASCL1 ASH1L ASL ASNS ASPA ASPH ASPM ASPNAT ASS1 ASXL1 ASXL3 ATCAY ATIC ATL1 ATM ATP13A2 ATP1A2 ATP1A3 ATP2A2 ATP2B4 ATP5F1A ATP5F1E ATP6AP2 ATP6V0A2 ATP6V1B2 ATP7A ATP8A2 ATPAF2 ATR ATRN ATRX ATXN1 ATXN10 AUH AUTS2 AVP AVPR2 B3GALNT2 B3GALT6 B3GLCT B4GALNT1 B4GALT1 B4GALT7 B4GAT1 B9D1 BAG3 BBIP1 BBS1 BBS10 BBS12 BBS2 BBS4 BBS5 BBS7 BBS9 BCAP31 BCKDHA BCKDHB BCKDK BCL11A BCOR BCORL1 BCS1L BDNF BIN1 BLM BLNK BMP1 BMP4 BMPER BOLA3 BPNT2 BRAF BRAT1 BRF1 BRIP1 BRPF1 BRWD3 BSCL2 BSND BTD BTK BUB1B C12orf57 C19orf12 C2CD3 C3 C9orf72 CA2 CA8 CABP2 CACNA1A CACNA1C CACNA1D CACNA1G CACNA1H CACNA1I CACNA2D1 CACNA2D3 CACNB4 CACNG2 CAD CAMTA1 CANT1 CAPN10 CAPS CASK CASP2 CAV1 CBL CBS CC2D1A CC2D2A CCBE1 CCDC22 CCDC88C CCND2 CCT5 CD19 CD81 CD96 CDC42 CDC42BPB CDC6 CDCA7 CDH15 CDK13 CDK5 CDK5R1 CDK5RAP2 CDK6 CDKL5 CDKN1B CDKN1C CDON CDT1 CELF4 CENPE CEP104 CEP120 CEP135 CEP152 CEP164 CEP19 CEP290 CEP41 CEP57 CEP63 CEP83 CERS1 CERS3 CERT1 CFAP418 CHAMP1 CHAT CHCHD10 CHD1 CHD1L CHD2 CHD4 CHD7 CHD8 CHKB CHL1 CHMP1A CHMP2B CHRNA2 CHRNA4 CHRNB2 CHRND CHRNG CHST14 CHSY1 CIC CKAP2L CLASP1 CLCF1 CLCN1 CLCN4 CLIC2 CLIC5 CLIP1 CLN3 CLN5 CLN6 CLN8 CLP1 CLPB CLPP CNKSR2 CNNM2 CNOT3 CNTN2 CNTN3 CNTN4 CNTN5 CNTN6 CNTNAP1 CNTNAP2 COA3 COA5 COA6 COA8 COASY COG1 COG4 COG5 COG6 COG7 COG8 COL11A1 COL11A2 COL1A1 COL1A2 COL25A1 COL27A1 COL4A1 COL4A2 COL6A2 COL7A1 COLEC11 COMT COQ2 COQ5 COQ8A COQ9 CORO1A COX10 COX14 COX15 COX20 COX4I2 COX6B1 COX7B COXFA4 CP CPAP CPE CPLANE1 CPLX1 CPS1 CPT1A CR2 CRADD CRBN CREB3L1 CREBBP CRH CRIPT CRIPTO CRLF1 CRPPA CRTAP CSDE1 CSF1R CSMD1 CSNK2A1 CSPP1 CTC1 CTCF CTDP1 CTNNA3 CTNNB1 CTNND2 CTSA CTSD CTTNBP2 CUL3 CUL4B CUL7 CWF19L1 CYB5R3 CYC1 CYP24A1 CYP27A1 D2HGDH DAG1 DARS1 DBT DCAF17 DCC DCDC2 DCHS1 DCPS DCTN1 DCX DDC DDHD2 DDOST DDR2 DDX11 DDX3X DDX59 DEAF1 DEPDC5 DGAT2L6 DHCR24 DHCR7 DHFR DHTKD1 DIAPH1 DIAPH3 DICER1 DIP2B DIP2C DIS3L2 DISC1 DISP1 DKC1 DLAT DLD DLG1 DLG3 DLG4 DLGAP2 DLL1 DLL4 DLX3 DLX5 DLX6 DMBT1 DMBX1 DMD DMPK DMXL2 DNA2 DNAH1 DNAH10 DNAH11 DNAH5 DNAH7 DNAJC19 DNAJC6 DNM1 DNM1L DNM2 DNMT1 DNMT3A DNMT3B DOCK6 DOCK7 DOCK8 DOLK DPAGT1 DPH1 DPM1 DPM2 DPP4 DPP6 DPYD DPYS DRP2 DSCAM DSE DSG4 DTNBP1 DUOX2 DUOXA2 DUSP6 DVL1 DYM DYNC1H1 DYNC2H1 DYNC2I1 DYNC2I2 DYRK1A EARS2 EBF3 EBP ECHS1 ECM1 EDA EDC3 EDN1 EDN3 EDNRB EED EEF1A2 EFCAB5 EFNB1 EFR3A EFTUD2 EGF EGR2 EHHADH EHMT1 EIF2AK3 EIF2S3 EIF4A3 ELAC2 ELMOD3 ELN ELOVL4 ELP1 ELP2 ELP4 EMC1 EML1 EMX2 ENPP1 ENTPD1 EOGT EP300 EPAS1 EPB41L1 EPG5 EPHA2 EPM2A EPS8 ERBB4 ERBIN ERCC1 ERCC2 ERCC3 ERCC4 ERCC5 ERCC6 ERCC8 ERF ERI1 ERLIN2 ERMARD ESCO2 ESPN ETFA ETHE1 EVC EVC2 EXOSC3 EXOSC8 EXT1 EXT2 EXTL3 EYA1 EZH2 EZR FA2H FAM111A FAM111B FAM47B FANCA FANCB FANCC FANCD2 FANCE FANCF FANCG FANCI FANCL FANCM FAR1 FARS2 FASTKD2 FAT1 FAT4 FBLN1 FBLN5 FBN1 FBXL4 FBXO11 FBXO28 FBXO31 FBXO47 FBXW4 FEZF1 FGD1 FGF12 FGF14 FGF17 FGF3 FGF8 FGFR1 FGFR2 FGFR3 FH FIG4 FKBP10 FKRP FKTN FLCN FLI1 FLNA FLNB FLRT3 FLVCR1 FMN1 FMN2 FMR1 FN1 FOLR1 FOXG1 FOXH1 FOXI1 FOXP1 FOXP2 FOXRED1 FRAS1 FREM2 FRMD4A FRMD7 FRMPD4 FRRS1L FTCD FTL FTO FTSJ1 FUCA1 FUS G6PC3 GAA GABRA1 GABRA6 GABRB1 GABRB2 GABRB3 GABRD GABRG2 GAD1 GALC GALE GALNTL5 GALT GAMT GAN GAS1 GATA1 GATA2 GATA3 GATA6 GATAD2B GATM GBA1 GBE1 GCDH GCH1 GCK GCSH GDF3 GDF5 GDI1 GFAP GFER GIGYF1 GIGYF2 GJA1 GJB1 GJC2 GK GLA GLB1 GLDC GLI2 GLI3 GLRA1 GLUD1 GLUL GLYCTK GM2A GMPPA GMPPB GNA11 GNAI1 GNAI3 GNAL GNAO1 GNAQ GNAS GNB1 GNB5 GNE GNPAT GNPTAB GNPTG GNRH1 GNRHR GNS GORAB GP1BB GPC3 GPD2 GPHN GPI GPR101 GPSM2 GPT2 GRIA3 GRID2 GRIK2 GRIN1 GRIN2A GRIN2B GRIP1 GRM1 GRM7 GRN GRXCR2 GSDME GSS GTF2H5 GTPBP3 GUSB GYG2 H1-4 H2BW1 HACE1 HADH HADHA HADHB HAL HAP1 HARS2 HAX1 HBA1 HCCS HCFC1 HCN1 HCRT HDAC4 HDAC6 HDAC8 HDC HECW2 HELLS HEPACAM HERC1 HERC2 HESX1 HEXA HFM1 HGSNAT HHAT HIBCH HIVEP2 HLCS HMGB3 HNF1B HNMT HNRNPA1 HNRNPA2B1 HNRNPH2 HNRNPK HNRNPU HOMER2 HOXA1 HOXA2 HOXB1 HPCA HPD HPRT1 HPS3 HRAS HS6ST1 HSD17B10 HSD17B4 HSPD1 HSPG2 HTR2A HTRA2 HUWE1 HYCC1 HYDIN IARS1 ICOS IDH2 IDS IDUA IER3IP1 IFIH1 IFNAR2 IFT140 IFT172 IFT27 IFT54 IFT80 IGBP1 IGF1 IGF1R IGF2 IL12B IL17RA IL17RD IL1RAPL1 ILF2 INO80 INPP5E INPPL1 INS INSR INTS6 IQSEC2 IRF2BPL IRX5 ISCA2 ITCH ITGA3 ITGA4 ITGA7 ITGA9 ITK ITPR1 IVD IYD JAG1 JAM3 JARID2 JMJD1C JMJD7 KANK1 KANSL1 KARS1 KAT2B KAT6A KAT6B KATNAL2 KATNB1 KCNA1 KCNB1 KCNC3 KCND2 KCND3 KCNE5 KCNH1 KCNJ1 KCNJ10 KCNJ11 KCNJ2 KCNJ6 KCNJ8 KCNK9 KCNMA1 KCNQ2 KCNQ3 KCNQ5 KCNT1 KCTD7 KDM5A KDM5B KDM5C KDM6A KDM6B KIAA0586 KIF11 KIF14 KIF1A KIF21A KIF2A KIF4A KIF5C KIF7 KIFBP KIRREL3 KISS1 KISS1R KLHL15 KLLN KMT2A KMT2C KMT2D KMT2E KMT5B KNL1 KPTN KRAS KRT25 KRT81 KRT83 KRT86 KY KYNU L1CAM L2HGDH LAMA1 LAMA2 LAMB1 LAMC1 LAMC3 LAMP2 LARGE1 LARP7 LARS1 LARS2 LAS1L LBR LEMD3 LEP LEPR LHX3 LHX4 LIAS LIFR LIG4 LIN7B LINS1 LIPT1 LMAN2L LMBRD1 LMNB1 LONP1 LPIN1 LRMDA LRP1 LRP2 LRP4 LRP5 LRPPRC LRRTM4 LTBP2 LTBP4 LYRM4 LYRM7 LYST LZTFL1 MAB21L2 MACF1 MAF MAGEA11 MAGEL2 MAGT1 MAN1B1 MAN2B1 MANBA MAOA MAP2K1 MAP2K2 MAP3K1 MAP3K7 MAPK10 MAPK8 MAPT MARS2 MASP1 MAT1A MATN4 MATR3 MBD5 MBD6 MBOAT7 MBTPS2 MCCC1 MCCC2 MCM3AP MCM9 MCOLN1 MCPH1 MECP2 MED12 MED13 MED13L MED17 MED23 MED25 MEF2C MEGF10 MEGF8 MEIS2 MET METTL23 MFAP5 MFHAS1 MFN2 MFRP MFSD2A MFSD8 MGAT2 MGME1 MGP MIB1 MID1 MID2 MITF MKKS MKS1 MLC1 MLF1 MLYCD MMAA MMAB MMACHC MMADHC MMP19 MMUT MNX1 MOCS1 MOCS3 MOGS MPC1 MPDU1 MPDZ MPL MPLKIP MPV17 MRE11 MRPL10 MRPL3 MS4A1 MSL3 MSMO1 MTFMT MTHFR MTMR2 MTO1 MTOR MTPAP MTR MTRFR MTRR MUC1 MVK MXRA8 MYCN MYH10 MYH14 MYH3 MYO18B MYO1A MYO5A MYO7A MYO9B MYOT MYT1L NAA10 NAA15 NACC1 NADK2 NAGA NAGLU NAGPA NAGS NALCN NANS NARS2 NBN NCKAP1 NDE1 NDN NDP NDST1 NDUFA1 NDUFA10 NDUFA11 NDUFA12 NDUFA2 NDUFA9 NDUFAF1 NDUFAF2 NDUFAF3 NDUFAF4 NDUFAF5 NDUFAF6 NDUFB11 NDUFB3 NDUFB9 NDUFS1 NDUFS2 NDUFS3 NDUFS4 NDUFS6 NDUFS7 NDUFS8 NDUFV1 NDUFV2 NEB NECAP1 NEFH NEFL NEU1 NEXMIF NF1 NFIX NFKB1 NFKB2 NFU1 NGF NGLY1 NHERF1 NHLRC1 NHP2 NHS NIN NIPA1 NIPAL4 NIPBL NKX2-1 NKX2-5 NKX6-2 NLGN1 NLGN2 NLGN3 NLGN4X NLRP1 NLRP3 NME8 NODAL NOG NONO NOP10 NOTCH1 NOTCH2 NOTCH3 NPC1 NPC2 NPHP1 NPHP3 NR0B1 NR0B2 NR2F1 NR3C2 NR4A2 NR5A1 NRAS NRXN1 NSD1 NSDHL NSMF NSUN2 NT5C2 NTRK1 NTRK2 NUBPL NUP107 NUP62 OBSL1 OCA2 OCLN OCRL OFD1 OGT OMG OPA3 OPHN1 OPTN ORC1 ORC4 ORC6 OSBPL2 OTC OTOGL OTUD6B OTX2 P2RX2 P3H1 PACS1 PAFAH1B1 PAH PAK3 PALB2 PAM16 PANK2 PARN PAX1 PAX2 PAX3 PAX5 PAX6 PAX8 PC PCCA PCCB PCDH11X PCDH15 PCDH19 PCK1 PCLO PCNA PCNT PDE4D PDE6D PDHA1 PDHX PDP1 PDSS1 PDSS2 PDX1 PEPD PER2 PET100 PEX1 PEX10 PEX11B PEX12 PEX13 PEX14 PEX16 PEX19 PEX2 PEX26 PEX3 PEX5 PEX6 PEX7 PFN1 PGAP1 PGAP2 PGAP3 PGK1 PGM3 PHC1 PHF2 PHF3 PHF6 PHF8 PHGDH PHIP PHOX2A PHYH PI4KA PIDD1 PIEZO2 PIGA PIGG PIGL PIGN PIGO PIGT PIGV PIGW PIGY PIK3CA PIK3R1 PIK3R2 PIK3R5 PLA2G4B PLA2G6 PLCB1 PLCB4 PLEC PLG PLK4 PLOD3 PLP1 PLXNA1 PMM2 PMPCA PNKP PNP PNPLA1 PNPLA6 PNPT1 POC1A POGZ POLA1 POLG POLG2 POLR1C POLR1D POLR3A POLR3B POMGNT1 POMGNT2 POMK POMT1 POMT2 PON1 PON2 PORCN POU1F1 POU3F2 POU3F4 PPARG PPIB PPM1D PPM1K PPP1CB PPP1R15B PPP2R1A PPP2R2B PPP2R5D PPT1 PQBP1 PREPL PRF1 PRICKLE2 PRKAR1A PRKCD PRKD1 PRKG1 PRKN PRKRA PRNP PROC PRODH PRODH2 PROK2 PROKR2 PROP1 PRPS1 PRRG4 PRRT2 PRSS12 PSAP PSAT1 PSEN1 PSEN2 PSMD12 PSPH PTCH1 PTCHD1 PTDSS1 PTEN PTH2R PTK7 PTPN11 PTPRF PTPRQ PTRH2 PTS PUF60 PURA PUS1 PYCR1 PYCR2 QDPR QRICH1 RAB11FIP5 RAB18 RAB23 RAB39B RAB3GAP1 RAB3GAP2 RAD21 RAD50 RAD51C RAF1 RAI1 RARB RARS1 RARS2 RASA2 RBBP8 RBFOX1 RBM10 RBM28 RBM8A RBPJ RDH11 RECQL4 REEP1 RELN RERE RETREG1 RFT1 RIPK4 RIPOR2 RIPPLY1 RIT1 RLIM RNASEH2A RNASEH2B RNASEH2C RNASET2 RNF113A RNF125 RNF135 RNF168 RNF216 ROBO2 ROGDI ROR2 RPGRIP1L RPIA RPL10 RPL11 RPL15 RPL26 RPL35A RPL5 RPS10 RPS17 RPS19 RPS23 RPS24 RPS26 RPS28 RPS29 RPS6KA3 RPS7 RRM2B RTEL1 RTN4IP1 RTTN RUBCN RUNX1 RXYLT1 SACS SAGE1 SALL1 SALL4 SAMHD1 SAR1B SASS6 SATB2 SATL1 SBDS SBF1 SC5D SCARB2 SCN1A SCN1B SCN2A SCN3A SCN8A SCN9A SCO1 SCO2 SCP2 SDCCAG8 SDHA SDK2 SEC23A SEC24D SELENON SEMA3A SEMA3E SEMA5A SEMA6D SEPSECS SERAC1 SERPINA7 SERPINF1 SERPINH1 SERPINI1 SET SETBP1 SETD1A SETD2 SETD5 SETX SF3B4 SFXN4 SGCE SGSH SH3TC2 SHANK1 SHANK2 SHANK3 SHH SHOC2 SHOX2 SHROOM4 SIGMAR1 SIK1 SIL1 SIM1 SIN3B SIX1 SIX3 SIX6 SKI SLAIN1 SLC12A1 SLC12A3 SLC12A5 SLC12A6 SLC13A5 SLC16A2 SLC17A5 SLC17A9 SLC19A2 SLC19A3 SLC1A1 SLC1A3 SLC1A4 SLC22A25 SLC25A1 SLC25A12 SLC25A15 SLC25A19 SLC25A22 SLC25A3 SLC25A4 SLC25A43 SLC26A4 SLC26A8 SLC29A3 SLC29A4 SLC2A1 SLC2A10 SLC2A2 SLC33A1 SLC35A2 SLC35A3 SLC35C1 SLC36A2 SLC39A13 SLC39A5 SLC39A8 SLC3A1 SLC45A1 SLC46A1 SLC4A4 SLC52A2 SLC52A3 SLC5A5 SLC5A7 SLC6A1 SLC6A17 SLC6A19 SLC6A20 SLC6A3 SLC6A8 SLC7A3 SLC9A1 SLC9A6 SLCO1B3 SLITRK1 SLITRK5 SLITRK6 SLX4 SMAD4 SMAD6 SMARCA2 SMARCA4 SMARCB1 SMARCC2 SMARCE1 SMC1A SMC3 SMCHD1 SMOC1 SMPD1 SMS SNAI2 SNAP25 SNAP29 SNIP1 SNRPB SNRPN SNX14 SOBP SON SORL1 SOS1 SOS2 SOST SOX10 SOX11 SOX2 SOX3 SOX5 SOX9 SP7 SPARC SPART SPAST SPATA13 SPECC1L SPEG SPG11 SPG21 SPG7 SPINK5 SPOCK1 SPR SPRY4 SPTAN1 SPTBN2 SPTBN5 SQSTM1 SRCAP SRD5A3 SRPK2 SRPX2 SRSF11 SSR4 SSTR5 SSX1 ST3GAL3 ST3GAL5 ST7 STAC3 STAG1 STAMBP STARD9 STAT2 STIL STIM1 STRA6 STRADA STS STT3A STT3B STX11 STX1B STX3 STXBP1 STXBP2 STXBP5 STXBP5L STYXL1 SUCLA2 SUCLG1 SUFU SUMF1 SUMF2 SUOX SURF1 SYN1 SYN2 SYNE1 SYNE4 SYNGAP1 SYNJ1 SYNRG SYP SYT14 SYT2 SZT2 TAC3 TACO1 TACR3 TAF1 TAF13 TAF2 TAF6 TARDBP TARS2 TAT TBC1D20 TBC1D23 TBC1D24 TBC1D7 TBCD TBCE TBCK TBK1 TBL1XR1 TBR1 TBX1 TBX18 TBX4 TBX6 TBXA2R TBXAS1 TCF12 TCF20 TCF3 TCF4 TCF7L2 TCN2 TCOF1 TCTN1 TCTN2 TCTN3 TDP2 TECPR2 TECR TELO2 TENM3 TERT TET1 TFAP2A TFAP2B TFG TG TGDS TGFB1 TGFB2 TGFBR1 TGFBR2 TGIF1 TGM1 TGM5 TH THBS1 THOC2 THOC6 THPO THRA THRB TINF2 TJP2 TK2 TKT TLR3 TM4SF20 TMCO1 TMEM114 TMEM138 TMEM165 TMEM216 TMEM231 TMEM237 TMEM240 TMEM38B TMEM67 TMEM70 TMLHE TNC TNFRSF11A TNFRSF13C TNFRSF1A TNIK TNPO3 TNRC6B TOR1A TOR1AIP1 TP63 TPI1 TPK1 TPO TPP1 TRAPPC11 TRAPPC6B TRAPPC9 TREM2 TREX1 TRH TRHR TRIM32 TRIO TRIP12 TRMT1 TRMT10A TRNT1 TRPC6 TRPM6 TRPS1 TRPV4 TRRAP TSC1 TSC2 TSEN15 TSEN2 TSEN34 TSEN54 TSFM TSHB TSHR TSHZ3 TSPAN7 TSPEAR TSR2 TTC19 TTC21B TTC8 TTI2 TTPA TUBA1A TUBA8 TUBB TUBB1 TUBB2A TUBB2B TUBB3 TUBB4A TUBG1 TUBGCP4 TUBGCP6 TUSC3 TWIST1 TWIST2 TWNK TYK2 TYMP TYROBP UBA7 UBE2A UBE2T UBE3A UBE3B UBN2 UBQLN2 UBR1 UBR3 UMPS UNC13D UNC80 UPB1 UPF3B UQCC2 UQCC3 UQCRB UQCRC2 UQCRQ UROC1 UROS USB1 USP27X USP44 USP8 USP9X VAPB VAX1 VCP VIPAS39 VLDLR VPS11 VPS13A VPS13B VPS13C VPS33B VPS35 VPS37A VPS45 VPS53 VRK1 VSIG4 VWA3B WAC WASHC4 WASHC5 WDFY3 WDR11 WDR19 WDR26 WDR35 WDR45 WDR45B WDR62 WDR73 WDR81 WFS1 WNK1 WNT1 WNT10B WNT5A WNT7A WRAP53 WRN WWOX XPA XPNPEP3 XPO5 XYLT1 YAP1 YARS1 YARS2 YWHAE YY1 ZBTB11 ZBTB16 ZBTB18 ZBTB20 ZBTB24 ZBTB40 ZC3H14 ZC4H2 ZCCHC8 ZDHHC15 ZDHHC9 ZEB1 ZEB2 ZFPM2 ZFR ZFYVE26 ZIC1 ZIC2 ZMYM3 ZMYND11 ZNF292 ZNF335 ZNF407 ZNF41 ZNF423 ZNF526 ZNF589 ZNF592 ZNF668 ZNF711 ZNF81 ZSCAN29 ZSWIM6

Column: 41525_2018_66_MOESM1_ESM.xlsx-Gene_on_Lab_Panels-Unnamed_20
Caption: aSee Supplementary Table **S1**  Supplementary Table S1
Genes (77): ANKRD11 AP1S2 ARX ATRX AUTS2 BDNF BRAF CACNA1C CASK CDKL5 CHD7 CHD8 CNTNAP2 CREBBP DHCR7 DMD DPP6 EHMT1 FGD1 FMR1 FOLR1 FOXG1 FOXP1 FOXP2 GABRB3 GRIN2B HOXA1 HPRT1 KDM5C KIRREL3 KLHL3 L1CAM LAMC3 MBD5 MECP2 MED12 MEF2C MET MID1 NHS NIPBL NLGN3 NLGN4X NRXN1 NSD1 OPHN1 PAFAH1B1 PCDH19 PDE10A PHF6 PNKP PQBP1 PTCHD1 PTEN PTPN11 RAB39B RAI1 RELN RPL10 SATB2 SCN1A SCN2A SHANK2 SHANK3 SLC6A4 SLC9A6 SLC9A9 SMC1A SNRPN SOX5 SPAST TCF4 TSC1 TSC2 UBE3A VPS13B ZEB2

Column: 41525_2018_66_MOESM1_ESM.xlsx-Gene_on_Lab_Panels-Unnamed_21
Caption: aSee Supplementary Table **S1**  Supplementary Table S1
Genes (39): AHI1 AP1S2 ARX BRAF CACNA1C CBL CDKL5 CNTNAP2 DHCR7 FMR1 GPC3 HRAS KRAS MAP2K1 MAP2K2 MECP2 NF1 NLGN4X NRAS NRXN1 NSD1 OPHN1 OTC PCDH19 PTCHD1 PTEN PTPN11 RAB39B RAF1 SHANK2 SHANK3 SHOC2 SLC6A8 SLC9A6 SOS1 TSC1 TSC2 UBE3A UPF3B

Column: 41525_2018_66_MOESM1_ESM.xlsx-Gene_on_Lab_Panels-Unnamed_23
Caption: aSee Supplementary Table **S1**  Supplementary Table S1
Genes (77): ADNP ADSL AHDC1 ALDH5A1 ANK2 ANKRD11 ARID1B ARX ASH1L ASXL3 AUTS2 BCKDK BCL11A CACNA1C CDKL5 CHD2 CHD7 CHD8 CREBBP DDX3X DHCR7 DMPK DSCAM DYRK1A EHMT1 EP300 FMR1 FOXP1 GIGYF2 GRIN2B IQSEC2 KMT5B MBD5 MBOAT7 MECP2 MED13L MYT1L NCKAP1 NEXMIF NF1 NIPBL NLGN2 NLGN3 NRXN1 NRXN2 NRXN3 NSD1 PACS1 POGZ POMGNT1 PTCHD1 PTEN RAI1 RIMS1 SCN1A SCN2A SETBP1 SETD2 SETD5 SHANK2 SHANK3 SLC6A1 SLC9A6 SON STXBP1 SYNGAP1 TBCK TRIO TRIP12 TSC1 TSC2 TSHZ3 UBE3A UPF3B VPS13B WAC ZBTB20

Column: 41525_2018_66_MOESM1_ESM.xlsx-Gene_on_Lab_Panels-Unnamed_24
Caption: aSee Supplementary Table **S1**  Supplementary Table S1
Genes (61): ADCY3 ADNP AFF2 AGAP2 ANK2 ANKRD11 ARID1B ASH1L ASXL3 CACNA2D3 CHD2 CHD8 CIC CLASP1 CNOT3 CUL3 DDX3X DIP2C DNMT3A DSCAM DYNC1H1 DYRK1A FAM47A FOXP1 GIGYF1 GRIN2B KDM6A KDM6B KMT2A KMT2C KMT5B MECP2 MED13 MYO5A MYT1L NAA15 NEXMIF NLGN3 NLGN4X PAX5 PCDH11X PHF2 PHF3 POGZ PTEN SCN2A SHANK2 SHANK3 SLC6A1 SMARCC2 SPAST SRSF11 SYNGAP1 TAF6 TBR1 TCF7L2 TNRC6B UBN2 UPF3B WAC WDFY3

Column: 41525_2018_66_MOESM1_ESM.xlsx-Gene_on_Lab_Panels-Unnamed_25
Caption: aSee Supplementary Table **S1**  Supplementary Table S1
Genes (107): ADNP AGAP2 ANK2 APH1A ARID1B ASH1L ASXL3 ATP1B1 AXL BCL11A BIRC6 BLTP2 BRSK2 BRWD1 CACNA1D CACNA2D3 CAPN12 CCSER1 CD163L1 CDC42BPB CERS4 CHD8 CSDE1 CSNK1E CSTF2T CTTNBP2 CUL3 DNAH10 DPP3 DYNLT2 DYRK1A EMSY EP400 ETFB FCRL6 GABRB3 GALNT18 GGNBP2 GRIN2B GSDMC GSE1 HDLBP IQGAP2 JADE2 JUP KATNAL2 KDM3A KDM4B KDM5B KDM6B KIRREL3 KLC1 KMT2C KMT5B KRT34 LEO1 LRRC14 MIB1 MTMR12 MYH10 MYO9B MYOC MYT1L NAA15 NAXD NCKAP1 NR3C2 NRXN1 NSD2 PCOLCE PLA1A POGZ PPM1D PRPF39 PTEN PTPRM QRICH1 RAB2A RANBP17 RELN S100G SCARA3 SCN2A SETBP1 SETD5 SHANK3 SIX2 SLC6A1 SLCO1B1 SLCO1B3 SMURF1 SPARCL1 SRPK2 STXBP5 SYNGAP1 TAF4 TBR1 TCF3 TGM1 TRIO TTLL3 UBN2 UTP6 VIL1 WDFY3 ZNF559 ZNF774

Column: 41525_2018_66_MOESM4_ESM.xlsx-Genes_Not_Included_on_Panels-Unnamed_2
Caption: not included among the top 178 genes listed by the commercial labs (Supplementary Table **S4**)  Supplementary Table S4
Genes (38): AGAP2 ANK2 ASH1L ASXL3 CACNA1D CACNA2D3 CIC CUL3 DDX3X DIP2C DSCAM GIGYF2 KDM5B KDM6A KDM6B KMT2A KMT2C KMT5B LEO1 MBOAT7 MED13 MED13L MYT1L NAA15 NCKAP1 NEXMIF PHF3 RANBP17 RIMS1 SETD5 SMARCC2 SRSF11 TNRC6B TRIO TRIP12 UBN2 WAC WDFY3
